Gene lists read by software from the paper's tables and supplementary files (Rummagene). Names were converted to human gene symbols, whatever the organism studied; row order is not kept.

Genes (24): ALG10 ALG11 ALG12 ALG2 ALG3 ALG8 ALG9 B4GALT3 DPM1 EXTL3 GALNT1 GALNT11 GALNT2 GALNT3 GALNT5 GALNT7 HS3ST3A1 MGAT4B POFUT2 POMT2 RFNG SLC35B3 UGGT1 UGT8
Column: gtc0020-0521.nxml--Glycan_structure
Caption: glycosyltransferases, fifteen glycan-modifying enzymes, seven sugar-nucleotide transporters, and five core protein genes were identified (Table**1**)  Drosophila GR genesA4GALTB4GALT2OGTMGAT1MGAT2MGAT3MGAT4AALG14CHSY1CHPFChGnFUT1FUT8POFUT1B4GALT7B3GALT6C1GALT1ALG5ALG6UGCGB3GAT1EXT1ALG1POMT1ST6GAL2XYLT1FKRPCHST13CHST11NDST2HS2ST1HS6ST1HS3ST5SLC35B4SLC35A2SLC35D1SLC35B1SLC35B2

Genes (38): A4GALT ALG1 ALG14 ALG5 ALG6 B3GALT6 B3GAT1 B4GALT2 B4GALT7 C1GALT1 CHPF CHST11 CHST13 CHSY1 CSGALNACT1 EXT1 FKRP FUT1 FUT8 HS2ST1 HS3ST5 HS6ST1 MGAT1 MGAT2 MGAT3 MGAT4A NDST2 OGT POFUT1 POMT1 SLC35A2 SLC35B1 SLC35B2 SLC35B4 SLC35D1 ST6GAL2 UGCG XYLT1
Column: gtc0020-0521.nxml--Mammalian_orthologue

Paper: PMC4682476
